Paper: PMC8262282
Gene lists read by software from the paper's tables and supplementary files (Rummagene). Names were converted to human gene symbols, whatever the organism studied; row order is not kept.

Column: jciinsight-6-147929-s102.xlsx-Table_S3-Exceptional_Responders_pre-chemo_versus_Exceptional_Responders_post-chemo
Caption: Supplemental Table 3
Genes (279): A1CF, ABCA10, ABCA12, ABCA6, ABCA8, ABCA9, ABCB5, ABLIM3, ACACB, ACTN3, ACTN4, ADAMTS18, ADCY10, ADGRD1, AJUBA, AK9, AKR1C3, ALDH1A1, ALDH1L1, ALDH2, ALDOA, ANK2, ANO3, AOC3, AOX1, AP5B1, APOE, ARHGEF17, ARMC5, ATP2A2, ATP2B3, ATP8A2, BANK1, BCAM, BEND4, BMP1, BST2, BTG2, C16orf54, C1orf115, C21orf58, C6, C7, CAGE1, CAT, CD28, CD36, CD37, CD52, CD53, CD84, CDR2L, CECR2, CELSR1, CEMIP, CENPF, CEP126, CFD, CHRDL1, CIDEC, CKAP4, CLCA2, CNKSR2, CNTN2, CNTN5, CNTN6, COL11A1, COL17A1, COL18A1, COL4A2, COL4A4, CR1, CUBN, CYP27C1, CYP3A5, CYREN, DBN1, DDR1, DDX4, DKC1, DLGAP2, DNAH10, DNAH8, DOCK2, DPT, DSP, EFCAB5, EGLN3, EIF4G1, ELF3, ELMO1, EPHB4, FAM135B, FAM50A, FCMR, FCRL3, FEN1, FHL1, FMN2, FOXM1, FREM1, FREM2, FRMD7, FSIP2, G0S2, GABRA4, GGTA1, GHR, GNAL, GPAM, GPD1, GPI, GRHL2, GUCY2D, HDGF, HDGFL2, HELZ2, HNMT, HSPA1B, HSPA5, IGFBP2, IGSF1, IL16, IL33, IL7R, INCA1, INCENP, IRAK1, ISG15, ITGA11, JAG2, KCNIP2, KIF20A, KIFC1, KIRREL1, KNDC1, LAIR1, LAMA2, LEP, LETM1, LIPE, LMNB2, LMTK2, LONRF2, LOXL2, LPL, LRRTM2, LY9, LYZ, MACROD1, MAP1S, MAP7D1, MCM4, MCTP1, MDK, MEGF11, MICALL2, MKI67, MMP11, MMP14, MPEG1, MS4A1, MTURN, MYBL2, MYH10, MYH14, MYH4, MYH6, MYH7, MYO10, NACC1, NDRG1, NIBAN2, NOTCH3, NPHS1, NSD2, NWD2, OAS3, OC90, ONECUT2, P3H1, PCDH15, PDE3B, PDK4, PDLIM7, PELP1, PFKP, PKD1L3, PKM, PLA2G2D, PLAU, PLCB3, PLEKHM2, PLIN1, PLIN4, PLXNA1, PLXNA3, PPP1R17, PRC1, PRKCB, PRSS37, PRSS8, PTGER3, PTK7, PTMS, PXDN, RAB44, RAI14, RCC2, RIMS1, RIPK4, RSAD2, RYR2, SAA1, SBK1, SCARA5, SCD, SCN9A, SELENOP, SESN1, SH3BP4, SLC16A3, SLC19A3, SLC22A16, SLC39A14, SLC40A1, SLC4A2, SLC4A4, SLC5A9, SLCO2B1, SLIT1, SMARCA4, SMG5, SNAP91, SOX4, SPAG5, SPECC1, SPTA1, SPTBN4, ST18, STXBP5L, SYNGR1, TACC3, TEAD4, TEDC1, TEX15, TFAP2D, TMPRSS15, TNFRSF12A, TNXB, TONSL, TPM2, TPM4, TRABD2B, TRIM28, TSPAN17, TSPAN32, TTN, TUBA1C, TXK, TXLNB, TXNDC16, TXNIP, UBE2C, UNC45B, UNC5B, UNC80, USP5, VAV2, VDR, VEGFA, VWA1, VWA3A, WDR17, WDR45B, WIZ, ZC3H6, ZNF618, ZNF728

Column: jciinsight-6-147929-s103.xlsx-Table_S4-Exceptional_Responders_post-chemo_versus_Poor_Responders_post-chemo
Caption: Supplemental Table 4
Genes (757): A1CF, ABCA10, ABCA12, ABCA6, ABCA8, ABCA9, ABCC12, ABCC8, ABRA, ACADL, ACSL1, ACSM5, ADAD1, ADAM7, ADAMTS15, ADAMTS16, ADAMTSL3, ADCY10, ADCYAP1R1, ADGRB3, ADGRF3, ADGRG2, ADGRG4, ADGRL1, ADGRL2, ADGRL4, ADIPOQ, AFDN, AFP, AGXT, AHCY, AIM2, AK9, AKR1C2, AKR1D1, AKT3, ALDOB, ALKAL1, ALYREF, AMBN, AMPD1, ANGPT2, ANGPTL2, ANGPTL3, ANK1, ANKRD55, ANKRD6, ANTXR2, ANXA11, AOC3, APEH, APLP1, APOA1, APOF, APOL5, AQP2, AQP7, AQP8, ARF3, ARHGAP23, ARHGAP24, ARHGAP31, ARHGAP36, ARHGEF6, ARSF, ARSH, ARX, ASB15, ASCL4, ASGR2, ASS1, ATCAY, ATP1A1, ATP1B1, ATP2B4, ATP8A2, AURKAIP1, AWAT2, B4GALNT2, BANF2, BANK1, BCAM, BCL2L1, BEND4, BEX3, BEX4, BMP10, BMP15, BMX, BPIFA1, BRD3, BRD4, BRD8, BRINP3, BSPH1, BST2, BTNL3, C10orf120, C10orf71, C1QTNF9, C1orf94, C20orf173, C6, C8B, C8orf33, CA5A, CABP5, CABS1, CACNA1E, CACNA2D4, CACNG2, CADPS, CALCA, CALCRL, CALR, CANX, CAPN5, CAPZA3, CATSPER1, CATSPERD, CC2D2B, CCDC172, CCDC38, CCDC6, CCDC70, CCDC8, CCDC85C, CCKAR, CCL18, CCN5, CCND1, CD160, CD1B, CD1E, CD34, CD36, CD37, CD5L, CD70, CDC37, CDH10, CDH2, CDH23, CDHR3, CDX1, CEBPE, CELF2, CELSR1, CENPF, CFD, CHD4, CHERP, CHRNA2, CHTF18, CIB3, CIC, CIDEA, CIDEC, CIROZ, CKAP4, CLDN2, CLDN3, CLDN6, CLVS2, CNGA2, CNOT3, CNR1, CNTN2, CNTN6, CNTNAP3, COL17A1, COL19A1, COL22A1, COL4A4, COL6A6, COL9A3, COPE, CPA3, CPN1, CPSF1, CR1, CR2, CRB2, CREB3L3, CREBBP, CRIPTO, CRISP1, CRP, CRYBA1, CRYBB1, CSRP1, CTNNA1, CTNNA2, CTNND1, CTTNBP2, CXCL12, CXXC5, CYCS, CYP4F22, CYS1, DAB2, DAG1, DAOA, DBN1, DCC, DCLK1, DDR1, DDRGK1, DDX41, DDX49, DEFB129, DES, DGAT2, DGKB, DGKI, DHRS2, DIO1, DIPK2B, DKC1, DLG5, DMRTC2, DNAH10, DNAH9, DNAJB11, DNAJB6, DNAJB7, DNMT1, DNTT, DPP4, DPT, DRC11, DSG2, DSP, DTX1, DUOXA2, EBF1, EBF2, EBP, ECM2, EEF1D, EFCAB5, EGR1, EIF4G1, ELAVL4, ELF3, EMC10, EMX2, EPCAM, EPS8L1, ERG, ERGIC3, ERICH3, ERVFRD-1, ERVV-1, EVPL, F9, FABP4, FAF2, FAM110C, FAM110D, FAM151A, FAM170A, FAM171A1, FAM177B, FAM32A, FAM47B, FAM47C, FAM9A, FARSA, FBXW10, FCER2, FCRL1, FCRL3, FCRLA, FEN1, FGB, FGF23, FGF5, FGF7, FGFR1, FILIP1L, FKBP4, FLNB, FMO2, FOSB, FOXI2, FOXP2, FRMD7, FUS, FUT9, G0S2, GABRA4, GABRE, GALNT6, GAPDH, GAPT, GARIN2, GASK1B, GBA3, GBP7, GC, GEMIN4, GGT6, GKN1, GLP1R, GPAM, GPC1, GPD1, GPI, GPIHBP1, GPNMB, GPR139, GPR26, GPR82, GPRC5B, GREB1, GRHL2, GRIA1, GRIK1, GRM5, GSS, GSTM5, GTF2F1, GUCA1A, GUCY2D, GYPC, GZMK, H1-0, H1-2, H2BC21, H2BW2, HABP2, HAO1, HDGF, HDGFL2, HDLBP, HECW2, HEPACAM, HJV, HM13, HMGB3, HNRNPA0, HNRNPAB, HNRNPUL1, HORMAD1, HOXA13, HOXD3, HOXD4, HSPA2, HSPA5, HSPA9, HTR3E, HTR4, HYOU1, IDH2, IDO2, IER2, IFNA17, IGF1R, IGF2, IGF2BP3, IGFBP2, IGLON5, IGSF5, IL16, IL19, IL23R, IL31RA, ILF3, IMPG2, INCA1, INCENP, IRAG2, ISYNA1, ITGAD, ITIH3, ITM2C, ITPRID2, JAKMIP3, JAM2, JMJD8, JUND, JUP, KAT6B, KCNG4, KCNK10, KCNU1, KCTD1, KIAA0319, KIAA1217, KIF1A, KIF3B, KIRREL1, KLB, KLF5, KLHL7, KLK6, KNOP1, KRI1, KRT18, KRT19, KRT2, KRT37, KRT72, KRT76, KRT8, KRT82, LARP1, LCE6A, LCT, LDB2, LEP, LGALS3BP, LGR5, LHCGR, LIM2, LIPE, LIX1, LMAN1, LMAN2, LMNB1, LMNB2, LONRF2, LOXHD1, LPL, LRIT1, LRP2, LRRC59, LRRC8C, LSR, LVRN, LY6E, LYPD4, LYZL6, MAB21L1, MAGEA3, MAGED1, MAL, MALSU1, MAP1S, MC2R, MCF2L2, MCM2, MCM4, MDFIC, MDK, MEF2C, MEGF8, MEIS1, MEST, MGAT4B, MIA2, MISP, MKI67, MOG, MROH2B, MROH9, MRPS16, MS4A1, MS4A10, MS4A2, MS4A6A, MS4A8, MUC2, MUC4, MUC5B, MYCN, MYF5, MYH1, MYH14, MYH4, MYL10, MYO1A, MYO1H, MYO5A, MYOC, MYORG, MYT1L, NAB2, NACC1, NBL1, NCAPD2, NDUFA13, NECTIN2, NEIL1, NEUROD1, NEXN, NHERF1, NID1, NIPA1, NOL4L, NOP16, NPIPB3, NPY5R, NR2E1, NR4A1, NRG3, NRGN, NRSN1, NRSN2, NRXN1, NSG2, NTF3, NUCLEOLIN, NUDC, NUP42, NUTM1, NWD2, ODC1, OGN, OR2A2, OR4D10, OR6A2, OTOA, OTX2, P4HA2, PAGE4, PALMD, PAPPA, PAPSS2, PAQR8, PARP15, PAX1, PAX5, PCDH19, PCDHB8, PCSK1N, PCYT1B, PDE3B, PDIA4, PDIA6, PDK4, PEG10, PFKM, PGAP6, PHGDH, PIEZO2, PIGT, PIP, PKM, PKP2, PLA1A, PLA2G3, PLA2G4E, PLAC9, PLAT, PLEKHA6, PLEKHB1, PLEKHG3, PLEKHG7, PLEKHS1, PLIN1, PLIN4, PLPPR5, PMP2, PNLIP, PNLIPRP1, PNOC, PODXL, POTEE, POTEF, PPARGC1B, PPP1R16A, PPP1R17, PPP1R1A, PPP1R3A, PQBP1, PRAME, PRAMEF2, PRAMEF4, PRC1, PRDM7, PRDM9, PRELP, PRKAR2B, PRKCSH, PROKR2, PROSER3, PRPF6, PRRC2B, PRSS54, PSAPL1, PTGER3, PTMS, PTPRN2, PUF60, PZP, QPRT, RASGRF2, RASGRP4, RAX, RBFOX3, RBM20, RBM42, RBM47, RBP1, REC114, REDIC1, RFX4, RFX8, RGSL1, RNF113B, RPE65, RPN1, RPS24, RS1, RSPH6A, RTL9, S1PR1, S1PR4, SAGE1, SAMD11, SATL1, SCARA5, SCG5, SCN2A, SCRIB, SCRN1, SEC24C, SEMA3B, SERPINA5, SERPINA6, SERPINC1, SESN1, SHISAL2A, SIDT1, SIGLEC1, SIM1, SIN3B, SIX2, SLAMF6, SLAMF9, SLC14A2, SLC16A7, SLC1A6, SLC22A24, SLC22A3, SLC22A6, SLC22A8, SLC22A9, SLC24A4, SLC25A18, SLC2A2, SLC44A2, SLC45A4, SLC4A10, SLC5A7, SLC5A9, SLC7A1, SLC9A9, SLCO3A1, SLFN14, SLPI, SMAD6, SMARCA4, SMYD1, SNAP91, SNRNP200, SP6, SPACA7, SPATA19, SPATA31E1, SPATA31H1, SPATS1, SPHKAP, SPIRE2, SPO11, SPOCK2, SRRM2, SRRT, SSRP1, SSX7, ST14, ST18, STAB2, STAP1, STEAP4, STIP1, SULT1C3, SUN5, SV2B, SV2C, SYCE1, SYT9, TBATA, TCL1A, TDRD1, TERB1, TERB2, TEX14, TF, TFG, TFRC, TGFBR2, THRSP, THSD4, TIPE3, TLE2, TM4SF1, TM4SF5, TM9SF4, TMC3, TMC4, TMEM233, TMOD1, TMPRSS11B, TMPRSS11D, TNFRSF12A, TNFSF8, TNNT1, TNNT2, TNR, TNRC18, TOP1MT, TPTE, TPX2, TRAP1, TRARG1, TRIM40, TRIM51, TRIM55, TRIM67, TRIML2, TRPM1, TSBP1, TSGA13, TUBA1C, TUBB4B, U2AF2, UBE2L6, UGT2A3, UGT3A1, ULK2, UNC5B, UNG, USH2A, USP5, VCL, VPREB3, VSX1, WASHC1, WDR87, WT1, WWC1, XPR1, XRCC1, YAP1, ZAN, ZCCHC13, ZIM3, ZMIZ1, ZNF215, ZNF282, ZNF503, ZNF516, ZP4, ZYG11A
